Gene lists read by software from the paper's tables and supplementary files (Rummagene). Names were converted to human gene symbols, whatever the organism studied; row order is not kept.

Genes (1007): TTC13 ANKRD18B JUN UBA1 DLAT SYNCRIP CHFR TMX4 MGME1 TTC7B FIP1L1 DHFR PGS1 DDX19A PSME3IP1 FBXO5 PSMD2 SLC9D1 PPP1R8 FLT1 MTMR12 DICER1 TJP3 RAB12 CIP2A PIKFYVE CYFIP1 DTHD1 GOLGA8K OSMR ACO1 MEIS3 TRIP13 GYPA COPG2 PPIC AFAP1L1 ANKRD12 PADI3 OR13J1 CD52 A4GALT DTYMK MB FAM43A MMAA PHF14 TMEM38A FGD2 PBXIP1 SACK1D PDCD6 PIP5KL1 TIMP3 ARFRP1 AK5 OR8U3 CACNA1I HES2 PCP2 DHX16 MS4A12 RBMS1 FAM111B KCNJ11 INKA1 FAM50B ARHGAP19 VWDE CCDC42 MCM10 SMARCA4 WRNIP1 PBRM1 PDE4DIP NFKBIB CXorf49B SRSF10 ATG9B ADRA1A STXBP5 NEGR1 GK ZNF280B ASL OR1L6 OR51I2 RABAC1 PHACTR2 TUBGCP3 RNLS DDIT3 SH3BGRL2 NSMCE4A TPST2 UBAC1 PABPN1 TUBGCP6 CAMK4 OR12D3 STPG4 AIRIM CLPSL2 TPSG1 CLDN5 C11orf86 ACADSB MPC1 IQGAP3 INCENP NOM1 NCAPD3 PNMA6A TRIM69 CHMP4C FGG ACADS ZBTB35 DBNL PMM1 NFKB1 FGF8 SYNPO ZNF75D CTAG1B THBS3 IGFL3 STARD3NL NUCKS1 NUP93 SCAF8 TARS3 CABLES1 PPP1R3A NT5DC1 KNL1 BAZ1B SMARCD2 AP4E1 TSGA10 POP7 TRIM37 IKBKE CARD19 E2F3 CHCHD6 STK16 NUP98 METTL27 SP4 KRTAP5-7 MCM4 PLAA JAKMIP2 OR5M8 CNOT9 RPUSD4 MAP3K7 ORC5 TMEM60 ZC3H14 FUCA1 FBXO21 PTP4A1 PROC BLMH ACHE RFWD3 SACS SNTN OR5B17 CD1B YBEY ZNF189 GRIN1 NUDT3 WDFY2 GUCY2F NELFCD GRB7 ZNF324 CCDC172 SHCBP1 CMTM3 MPPED1 AHCTF1 PPP1R37 C3orf18 MAST1 C1D TBC1D14 EFNA3 VKORC1L1 OTUD4 PROP1 MTMR8 PANX2 F13B ASB12 AKAP12 MYH10 CCDC91 PDGFRL UBE4A KIF14 NSD1 FBXO44 MXI1 ENTR1 ARLN PIERCE1 DUX4 C12orf71 MED11 PEX3 SPAG11B PKD1L3 NLRP2 UBTF SLC2A3 HS6ST2 PRDM13 C18orf54 RBSN MDN1 TICRR ZNF326 KCNN3 UHRF1 ECSIT DCDC1 MMP28 DEFA6 FAM177B NIPBL EXOC4 OR7D4 HSBP1L1 SDIM1 SMIM11 SUZ12 ABCB10 ZNF385C KERA AFG3L2 GCAT H2AC12 DHRS2 CCDC198 OR4N2 OR5P3 POU3F2 ARHGEF7 DLX4 ANP32A MEP1A RBM6 CCDC163 SLC16A6 URB2 USP38 CLEC1B MMS22L SLC45A1 FSCB HADH ZNF233 SERPINA6 CKAP2 CEACAM6 AP1M1 ZNF157 CNTROB MTA2 TSPAN10 SLC12A7 GLMN LIMS2 NCOA5 GPATCH8 BRCA2 HELZ2 CCZ1 UTRN MIB2 MS4A13 ZNF347 ZNF19 AKAP8 POLE4 LPAR4 UAP1L1 CDX4 PRPF6 OR4X2 IZUMO4 ASIC1 SRRT DTD2 OR2A42 ERICH2 HEATR3 PCDHGB5 SKA3 MAGEC2 ZNF804A LSM14A AHCY PBOV1 SCRT2 DNAJB8 NSUN7 ST6GALNAC1 SWSAP1 HEXIM1 PSPC1 CALHM3 TNF ASB15 TEDC2 KIAA0930 CAPG GDPD4 AURKA DNAJB4 PAX6 TXNDC2 ARHGEF17 CHKB SNU13 NXNL1 HNRNPUL2 RASSF5 PRKDC PMPCA UQCRFS1 TRAF3IP3 DNAJC14 KDM5C SLC25A13 CPT2 IMP3 ICE1 VPS16 ASCC3 LRRC8B LCORL TULP4 PLXDC1 STPG2 BRD7 SLFN13 STEAP4 TSEN34 ULK2 NUAK2 FZD3 SAG ACOX3 SPART NFYA VPS35L OR52N2 HNRNPAB GOLGA6D CDK12 ANKRD13C CRB2 VAMP5 CHMP7 ARHGAP11A GNAO1 POLE2 CRX ACBD5 F8A2 TIMELESS ANKRD18A P2RY6 MT1E EIF4EBP1 ITGB3 STIL ZC3H12D RAB11B NAT10 NRSN1 TLN1 GPD2 ZNF280C SKP2 AIMP2 KYNU LATS1 PABIR1 SFTPB MACROD1 KLHL15 ARSF MYRFL STK38L GRK1 ARMCX4 GLUD2 PRSS36 MCM6 ZSWIM9 GCNT7 ZNF689 SH2B2 ACY3 SYNDIG1L FGF17 TPX2 H2AX CDC16 KIFC1 MCM3 MFAP5 MAPK6 LHFPL1 TMOD4 POTEH PDCD2 RBM42 PSMB8 KIF20A TDP1 KCTD20 HAPLN4 DIAPH3 ATP6V0A2 XPO4 ITPRIP PDS5B ARHGAP27 QRFP GPR25 TTI2 DEPP1 MDH1B CCL17 OLR1 RPN2 VRTN SOCS5 PPP1R21 RFX1 MTMR6 SCUBE1 HFM1 ALDH1A3 ZNF473 WFDC3 NPHS2 FAM120B TRPC4AP OR1S2 CCDC102B NUP160 DAB1 DENND1B ARMH4 DIO2 HBP1 ENOX2 PPP1R3E CYP26C1 RIDA LZTS2 DEPDC1 RING1 DOK6 FAM3D ERVV-2 PIGX NEMP2 KIF9 ACOT1 GIGYF2 ATP5F1A URGCP LRRFIP2 PDZD7 LRRC59 DEFB106B TFE3 UBE2E3 CYBA FUS PADI2 ABCC12 KRTAP10-9 CEBPD ZMYND11 PARP2 HMGB3 MICU2 BTN3A3 ARPC5L DUSP8 DOK5 AGAP2 DMKN WFDC10B PSKH1 LYNX1 CHRDL1 TGS1 SAR1A RAD51 NKPD1 SPANXB1 SGF29 CNNM1 TLL1 FAM169A TIGD4 HLA-DQA2 HMGN5 WNT5B CRK OR7A5 STARD9 VCY1B ERBB4 PDCD11 SLCO1B3 SUPT16H FMR1 CASP8AP2 HEMK2 FBXO28 NSUN2 CCDC196 PIK3R2 KCTD19 SYK HOXB6 NUFIP1 YEATS4 TIMM44 MED29 PBX1 NOL6 WFDC6 ASTL MT1F GCNT3 CALML6 DMAC1 LIG3 FBXO34 SGPP2 GABPB2 RBM15 OXCT2 TSBP1 OR6C70 TUBB6 PARP1 SNRK CRIPTO CR2 CMKLR2 HPF1 GTPBP8 UNC45A VPS37C GABARAPL1 LAMC1 SETD4 ZNF69 CAPN7 GOLGA6B TRIM50 PIBF1 MASTL SPTAN1 RNF166 S100A4 PRKAR1A PPP1R3D KLHL12 OR10A4 GOLGA6A COX5A RBM3 CHRNB4 GPRIN2 SAMD15 KCNH4 IGF2R KHDRBS1 ZNF385A CMTM2 CBR4 BIRC5 CLEC9A CCDC121 CCNE2 THAP12 UNCX ZC3H13 HSD17B10 ETFB POU3F4 HJURP VTI1A ENO1 F2RL3 ZNF367 CC2D2A ATP2C2 NIPA1 CACUL1 RAB11FIP2 ASF1B KLHDC10 CYP7A1 WNT1 TMEM132A MT1B B4GALT4 C11orf65 CAMLG ELMO2 DDB1 PRPF3 RTBDN ITGA5 ZHX1 TACC3 SGO1 CDCA8 CPLANE1 GPRC5C PREP SYTL1 PBK KIF2C GINS1 CLCN5 DROSHA OVOL1 VPS36 TEX44 ZNF580 NHSL1 RNASEH2B PKP4 RAB22A TAF12 LAX1 CCDC171 TREML4 LPCAT1 FKBP9 DCAF8L1 TAOK2 EHD1 CAPN3 RBL1 USPL1 SLX4IP LARP4B WRAP53 C8orf76 LARP6 SPINK7 HNRNPR LTB4R2 CFAP299 MCCD1 SRSF3 PYCR1 KIF15 FNIP2 ASAH2 CTCF ZNF302 BIN1 TMEM17 DHX38 EXD2 RPL27 NUP205 CNOT6 RPA4 CLDN16 MSGN1 SPANXA1 AXIN2 RAB6B NUDT14 DTL DENND4C ALYREF GEN1 EML1 PTH FGD4 RASA4 DBF4 EHD4 CLSPN JAK3 DGAT2L6 KLF15 TCEAL8 S1PR3 PSIP1 EYA3 PIK3R4 APC INTS6 ARHGEF37 PAGE2B PANK3 TOP1MT IVD CUL3 KIF22 CMSS1 AIFM2 RINL TOP2A CENPA TRIP4 ING4 PHLPP1 YRDC POTEG KAT8 SIGLEC1 IPO5 MITD1 ARMC3 DUXA LHFPL6 P4HA1 NCAPG2 QSER1 OR56A5 WDR82 IQCH MARCKS RALYL CYRIA FARP1 FAM221B TMEM68 ERH FADD CTBP2 PLGLB2 VCF1 PRKAB2 SEC24A C16orf82 CFL1 PPP2R5B CFHR3 USP11 C1orf216 OXCT1 SLC2A14 POU4F2 DDHD2 ASAH2B RNASE7 AGER DCAF12 HOXC13 TOR1B FBXL15 HOXC9 GSG1 ACP6 HNRNPD IGFBP7 TRABD2A EXO1 SENP6 BMP8B ACTR1A MAMSTR AGXT SCUBE2 ATAD5 MCMBP CYP4F8 POLR1B NAA16 STAT5B RNASEH1 FANCF FAM110D OR2J2 PHYHIPL MVB12B CORO6 TBC1D10B IGFLR1 AKT3 KMT2B CDC25A DENND6A CDCA2 FUCA2 PCDHGA10 UBOX5 GOLGA6C CHIA PLAC8 CSPG5 MKI67 TMEM121B CDIP1 LCN12 MAPRE3 NCOA1 LYPLA1 AMELX ZNF517 NCOA6 GUCY1A2 THPO PTPRM DPY19L3 TCF19 GTF2A1 DNAJC8 ARHGAP11B ZMYND19 TNFRSF18 RAI14 RBM26 DDX5 KIF4A FUT2 TET3 GLDN ZNF90 TAF11 CENPB POFUT1 SPG7 CHMP4B AMH CENPF PAG1 CEP83 TMPRSS6 ZNF174 PRRT1 CDC14A TGM1 ZNF613 TOMM40 SCG5 WDR70 DDX3X U2AF2 POLQ FFAR2 YWHAB SHLD2 PRKAR2A PDLIM4 CCDC149 TATDN1 TNXB TAS2R50 SEMA6B COQ7 TMEM92 LRRN3 S100P ADAMTS16 DPCD ZFP57 SAFB ATP11A DNALI1 SYBU CCNF PVALB MICAL2 SRSF6 MIS18BP1 BRCA1 SLC5A7 LCK UBR3 ASIP NCOA2 CAB39 ANAPC4 AMOTL1 FEZ2 PXT1 IDI2 BMAL1 USP22 PRR20B KRTAP22-1 CPA3 CDH16 ARRDC3 H3C12 SMC1A MS4A15 TMEM181 TMEM192 ETFBKMT HARBI1 GAPT WTAP MAP2K7 CCNT1 DCLRE1C ZDHHC6 LANCL3 KRTAP19-4 ZMYND15 CDKL3 OGDH TSLP TCAF1 HNRNPU ASPM GGN KRT2 TEKT1 PTPRH PRC1 MFNG SMARCA5 POLR1A SPDL1 IRGC STAP2 KCTD18 PUS7 EXOC5 RGPD1 C1QL4 CD6 SMCO3 PITPNA RAB33B TESK2 CLPTM1L ACLY LRFN2 HCAR1 NPHP3 PLPP6 H2BC17 ST6GALNAC5 CAPN6 POLD3 NSMCE3 ADD1 NALCN NUCLEOLIN SCCPDH IL5RA KIF11 NPVF TAPT1 SLC35B4 CLTRN CEND1 GCNA GJD4 GAGE1 GCNT1 ZNF467 MRPS14 NOG FAM162A MBD5 CPSF2 KPNA3 KLHL29 GARIN5B TMIGD2 CPAMD8 GTF2E1 TRPC3 OR4F17 PPM1M NAT14 ZNF474 CCNB2 NNT DIO1 KPNA2 CYP27B1 MUCL3 CYP4X1 PRRG2 XPA OR51C1 UBALD2
Column: oncotarget-07-27959-s002.xlsx-a-Gene_Symbol
Caption: and noncoding RNAs that were differentially expressed (P < 0.05) between the two groups (**Supplementary Table S1A**)

Genes (996): TBC1D14 ACBD5 PHF14 PABIR1 STPG4 FUCA1 CCDC42 CAMK4 ZNF280C C1D OR5M8 HES2 NKPD1 KRTAP22-1 MT1B SACS MT1F PAG1 DENND4C TBC1D10B YEATS4 HELZ2 POLE4 ZC3H14 TUBGCP3 TSLP FAM221B TUBB6 MYRFL FAM169A CFHR3 PPP1R3D MAP3K7 ZNF302 PLXDC1 CCDC149 RINL ERBB4 EXO1 KRTAP19-4 DTL EFNA3 ANP32A ZNF689 NUFIP1 CCNT1 ADAMTS16 GDPD4 LSM14A CYFIP1 KHDRBS1 H3C12 LARP6 ZNF367 ECSIT OR52N2 HNRNPD MBD5 ZMYND19 KIF11 KPNA3 FAM111B AIMP2 AHCY SRSF10 CYP4F8 NEGR1 FMR1 UBR3 RIDA NPHS2 OR5P3 ZHX1 CDX4 MS4A13 ANKRD18B HEMK2 PADI3 SAR1A ADD1 DDB1 PNMA6A FNIP2 GPRC5C PABPN1 MEP1A UQCRFS1 NT5DC1 KAT8 NOL6 DUXA WFDC3 TRAF3IP3 TCF19 STK38L NUP93 CLPSL2 RABAC1 AXIN2 IGF2R PBRM1 LCK TMEM17 YRDC NUP160 CIP2A E2F3 C1QL4 GPATCH8 TPSG1 LPAR4 MPC1 SAFB PARP1 IQGAP3 CHRNB4 MDN1 TEKT1 H2AC12 NCAPD3 KIF9 RAD51 AKT3 ANAPC4 SMC1A ZNF90 TRIM50 AGER ABCC12 IMP3 CEND1 TET3 DIAPH3 ARHGEF17 KLHL15 ZNF324 A4GALT PTP4A1 ZNF385A TMEM60 RAB12 TFE3 DNALI1 FADD TGS1 FBXL15 KERA IRGC SRSF3 SHLD2 KRTAP10-9 PHACTR2 TSGA10 CDC14A POU4F2 PRKAR1A BMP8B HOXC9 CPLANE1 MICAL2 TMEM192 ENOX2 AMOTL1 FBXO44 LHFPL6 PARP2 COX5A CDKL3 ARMCX4 GABPB2 HADH RBM15 TIMELESS NFKB1 TLL1 IGFL3 CEBPD C11orf86 TMEM121B JAKMIP2 TOP1MT NUAK2 OR6C70 ARHGAP11A HS6ST2 KLHDC10 PIP5KL1 JUN OSMR ATP11A ACOX3 KIF2C PHLPP1 MCMBP GCAT SNRK VCF1 RNASEH2B PDLIM4 CMTM2 LRRC8B DMAC1 PCDHGA10 SLFN13 LYPLA1 MARCHF3 SGF29 P4HA1 CENPA CNOT9 SFTPB PVALB ATG9B FAM110D KLHL12 PANX2 PSMD2 TMOD4 RNF166 ARHGAP11B CARD19 NSMCE4A TAS2R50 LCORL TNXB TOR1B HLA-DQA2 SCUBE2 HFM1 ASB15 ALDH1A3 FLT1 AK5 MTA2 DROSHA BIN1 PSMB8 TDP1 CLCN5 ZNF326 PIKFYVE TMEM68 MED11 HARBI1 FKBP9 B4GALT4 CYP4X1 PDCD11 MASTL ANKRD13C RAB11B RAB6B NSMCE3 ZNF69 POLD3 POLR1A HBP1 KIF22 ASF1B KCNH4 MARCKS OR12D3 ITGB3 TACC3 FBXO5 DCLRE1C ARHGEF37 NUCLEOLIN H2BC17 IPO5 HNRNPUL2 ICE1 THAP12 FAM162A TNF OR51C1 WFDC6 VTI1A LZTS2 VPS37C CEACAM6 PRKDC ACTR1A MIS18BP1 CMSS1 FGD4 ST6GALNAC5 LHFPL1 GARIN5B CPAMD8 STEAP4 IDI2 NNT GLDN ARHGEF7 GRIN1 MAPK6 NPHP3 BAZ1B PPM1M PDGFRL TAOK2 MAGEC2 GTF2E1 GRB7 ARFRP1 OR2A42 PRKAR2A SCRT2 XPO4 KRT2 SMARCD2 ITGA5 AFAP1L1 NCAPG2 WDFY2 NFKBIB CNOT6 RPN2 SLCO1B3 LATS1 KCTD20 STK16 KIF15 CCNF TMEM181 CDK12 DHRS2 SPAG11B ACHE DBF4 PADI2 SDIM1 SP4 GIGYF2 DDHD2 AIFM2 OTUD4 DCAF12 CMKLR2 OXCT2 DENND1B SCCPDH SEPTIN8 IKBKE FFAR2 CAB39 NAT10 HNRNPU NUP98 MTMR6 GCNT1 MARCHF6 C1orf216 PCDHGB5 ZNF19 RNASEH1 ASIP CC2D2A NUDT3 TESK2 OR13J1 CDH16 NUCKS1 HCAR1 SRSF6 SEC24A ZMYND11 WDR82 DTD2 BMAL1 CRIPTO CHMP7 TMEM38A CR2 PIBF1 MCM4 HEATR3 MAST1 CHRDL1 CALHM3 CTAG1B LAX1 BIRC5 UBAC1 RBM26 CENPF PLAA SUZ12 CCL17 HNRNPAB TICRR CAPN6 KIF4A MAMSTR PCP2 CDCA2 DBNL MKI67 ZMYND15 TAF12 SACK1D HSBP1L1 NCOA1 COPG2 GCNT7 SGO1 WNT1 CD1B RGPD1 ZNF804A OR8U3 NLRP2 USP22 SOCS5 PPP1R21 S100A4 ENTR1 DDX5 EYA3 RAI14 SRRT FUS STIL TLN1 PRR20B MICU2 MITD1 GPD2 FUCA2 MMP28 ING4 CPT2 SKP2 CDIP1 RBM3 VPS16 NSUN2 UBE2E3 PAGE2B PIK3R2 KLF15 DHX38 SWSAP1 TIMM44 SLX4IP IQCH OR7A5 WRAP53 DLAT FAM120B OR4X2 PRKAB2 ACLY ACO1 CAPN7 PKP4 NEMP2 PROC PHYHIPL SPTAN1 PDS5B CHIA MTMR12 SMCO3 ARMH4 THPO SMIM11 CLPTM1L FZD3 NIPA1 GPRIN2 CYP7A1 H2AX PRPF3 RPUSD4 YBEY WNT5B TAPT1 PDZD7 GYPA GCNA MGME1 MPPED1 FSCB STPG2 DEFB106B PKD1L3 DIO1 DDIT3 RBSN TRIM37 ZNF189 AP1M1 DIO2 CLEC1B CABLES1 TSBP1 CCDC91 ZNF157 PRDM13 GJD4 SPANXB1 GLMN OXCT1 PSME3IP1 SPG7 PANK3 ACADS TMIGD2 TMX4 NUDT14 PIERCE1 ST6GALNAC1 SH3BGRL2 SYK PBXIP1 CHMP4B PUS7 POLR1B RBM42 DMKN DNAJB4 SPART USP38 DDX3X ASTL GOLGA6D PDE4DIP ASPM EXD2 TCEAL8 NAT14 CCZ1 SNU13 UHRF1 FUT2 CFAP299 DOK5 SGPP2 PEX3 CTCF AGXT MAPRE3 TRIP13 PMM1 CHFR MVB12B ZNF467 ACADSB GOLGA6B QRFP DNAJC8 RNLS NOG NOM1 GOLGA6C PBX1 DAB1 SNTN TAF11 AKAP8 GPR25 ARPC5L CACUL1 UBALD2 CTBP2 RBM6 ZC3H13 OR56A5 CPSF2 ARRDC3 SPINK7 INCENP CXorf49B SYNCRIP NPVF AMELX SLC25A13 LRRC59 AHCTF1 F8A2 NXNL1 FGF17 IGFBP7 ELMO2 UBE4A ACOT1 ALYREF TTC7B HOXC13 FEZ2 QSER1 SYNPO TSEN34 NRSN1 STAP2 TRIP4 DENND6A METTL27 DEPP1 PYCR1 PREP HEXIM1 ZBTB35 SCAF8 BRD7 GINS1 CPA3 FBXO28 FAM43A FANCF SAG NSD1 MACROD1 PTH STARD9 ZNF517 HMGB3 CD6 RAB11FIP2 INKA1 SENP6 POLQ CRB2 EHD4 USPL1 INTS6 TUBGCP6 HOXB6 CLEC9A KIF20A ARHGAP19 NAA16 APC CLDN16 RFWD3 MED29 GTF2A1 RASA4 CYP26C1 RNASE7 ACP6 CKAP2 AGAP2 MFAP5 FAM177B MS4A15 PBK HPF1 POU3F2 SLC35B4 VAMP5 LCN12 POP7 GAPT OR4F17 TNFRSF18 LIG3 TARS3 AKAP12 ARMC3 ASB12 SCG5 CLSPN MMAA PPP1R37 POTEH HSD17B10 OLR1 TOMM40 WDR70 IL5RA PDCD6 PRSS36 CCDC171 MARCHF5 OR5B17 DNAJB8 FGD2 STXBP5 GABARAPL1 ZNF347 SHCBP1 TTC13 YWHAB KLHL29 NHSL1 GTPBP8 GNAO1 MCCD1 TMPRSS6 FAM3D SEMA6B BTN3A3 ZNF385C AURKA RFX1 MCM3 UBA1 CHCHD6 AIRIM LPCAT1 TGM1 LARP4B ABCB10 UNCX U2AF2 C16orf82 PTPRH SLC2A3 FAM50B MT1E PMPCA STAT5B P2RY6 SIGLEC1 CRX STARD3NL SLC2A14 TEX44 OR1S2 TREML4 FIP1L1 PLAC8 POU3F4 CYRIA BRCA1 LRRN3 SYNDIG1L PPIC LRRFIP2 OR1L6 MXI1 SYBU PPP1R8 RPL27 POLE2 CYP27B1 RPA4 OR7D4 ETFB IGFLR1 DGAT2L6 HAPLN4 LTB4R2 AMH KYNU TMEM132A PRPF6 NCOA2 VRTN OR4N2 KIAA0930 KIFC1 DICER1 GEN1 ZNF233 ZNF580 RAB22A CCDC198 DUSP8 FBXO21 CLTRN MDH1B CDC25A URGCP PITPNA GOLGA6A IZUMO4 ERH NELFCD S100P OVOL1 AFG3L2 LANCL3 PRRT1 ADRA1A PIK3R4 DHX16 JAK3 DUX4 TRABD2A FGG UNC45A CCDC102B MB KCNJ11 UBOX5 TPX2 COQ7 LIMS2 OR2J2 GUCY2F KCTD18 POTEG C11orf65 ZNF473 ANKRD12 MS4A12 DHFR SLC16A6 C18orf54 KCTD19 TOP2A GGN MUCL3 CEP83 ZDHHC6 ZNF613 GLUD2 C8orf76 EIF4EBP1 DNAJC14 BLMH CD52 CENPB KDM5C CNTROB FGF8 LYNX1 RALYL CORO6 SLC9D1 FBXO34 CCNE2 EML1 NIPBL BRCA2 CAMLG USP11 RBMS1 TATDN1 RING1 XPA PRC1 TIMP3 TJP3 C3orf18 CACNA1I SLC5A7 POFUT1 MYH10 KMT2B GCNT3 LAMC1 VWDE DPCD CCDC172 DDX19A KNL1 ANKRD18A SERPINA6 UTRN KPNA2 ERVV-2 ZSWIM9 VCY1B ACY3 ZNF75D TRPC4AP WTAP RTBDN MCM10 OR10A4 SMARCA4 IVD DPY19L3 UAP1L1 GSG1 PLPP6 THBS3 CAPG TIGD4 DTYMK GK HJURP ATP6V0A2 MEIS3 ARSF CCDC121 ASCC3 ZNF280B DTHD1 GRK1 ZNF174 PSKH1 TTI2 MMS22L TRIM69 CDC16 FARP1 WFDC10B RAB33B CHMP4C F13B ULK2 TXNDC2 PDCD2 DOK6 URB2 SLC45A1 CSPG5 OGDH ORC5 ARHGAP27 PSPC1 TULP4 CALML6 PRRG2 PSIP1 CRK PIGX DEPDC1 GAGE1 ASAH2 EHD1 ARLN TEDC2 NCOA5 NSUN7 LRFN2 PXT1 VKORC1L1 CASP8AP2 S1PR3 SLC12A7 ITPRIP AP4E1 ZNF474 F2RL3 KIF14 RBL1 KRTAP5-7 ZFP57 CLDN5 CYBA C12orf71 EXOC5 TPST2 SYTL1 SUPT16H ASAH2B ERICH2 NCOA6 TMEM92 SMARCA5 ATAD5 NFYA ASIC1 CCNB2 PPP1R3A OR51I2 CBR4 MSGN1 GUCY1A2 ETFBKMT MIB2 SPANXA1 TSPAN10 NUP205 PAX6 VPS36 CHKB SKA3 DEFA6 CNNM1 ASL PROP1 TRPC3 PBOV1 MTMR8 DCDC1 WRNIP1 ATP2C2 SAMD15 DCAF8L1 ATP5F1A MAP2K7 KCNN3 CAPN3 VPS35L HMGN5 CDCA8 SH2B2 DLX4 MFNG CUL3 ZC3H12D RASSF5 PTPRM PGS1 NALCN TCAF1 MCM6 SPDL1
Column: oncotarget-07-27959-s002.xlsx-b-Gene_Symbol
Caption: and noncoding RNAs that were differentially expressed (P < 0.05) between the two groups (**Supplementary Table S1A**)

Paper: PMC5053702
